Paper: PMC4074363
Source: Rummagene, which extracts columns of genes from supplementary tables. Genes are given as human symbols even where the study used another organism, and not in the table's order.

Column: v1.xml-Table_1-Candidate_genes
Genes (106): GLRA1, ALDH2, ADH7, SLC6A2, CLOCK, FOSL1, AVPR1B, AVPR1A, GABRB3, SLC29A1, GRIN2B, NTSR1, MAPK3, PENK, GLRA2, HTR2C, PRKCE, PNOC, GPHN, NPY5R, CRH, SLC18A2, MAOA, GRM1, MAPK1, ADH1A, SLC6A3, NPY1R, CARTPT, CRHR1, DRD2, CNR1, GABRD, FAAH, NPY2R, DDC, GABRA4, DRD1, CREB1, FEV, GABRA3, MATR3, ARRB2, HTR3B, MAPK14, HTR3A, CCK, GABRE, NR3C1, GLRB, VEZF1, TH, GAL, TPH2, ADH1C, FOSL2, JUN, COMT, ALDH1A1, CCKAR, CDK5R1, CHRNB2, GABRA2, ADRA1A, CRHR2, HCRT, PDYN, DRD5, SLC32A1, TPH1, MAOB, NPY, ADH5, ADRA2B, GAD1, DRD3, SLC6A7, GABRB1, DRD4, ADRB2, PPP1R1B, ADH4, ADCY7, CHRM2, CHRM5, GABRQ, OPRL1, ADH1B, NTRK2, CHRM3, GAD2, CAT, GABRG3, BDNF, HTR2A, GABRA6, GSK3B, GABRG2, DBH, GRIN2A, ADH6, LEP, GABRB2, GRIN2C, NTSR2, CHRNA4
